Source: Rummagene, which extracts columns of genes from supplementary tables. Genes are given as human symbols even where the study used another organism, and not in the table's order.

Genes (5): GDF9, VEGFA, STAR, ACTB, CYP19A1
Column: RAF-20-0067.nxml--Genes
Caption: a potential marker of theca cell presence and functionality. Primer details are included in **Table 1**  Primer detailsForwardACTBCYP19A1GDF9LHRSTARVEGFA

Paper: PMC8562102
